Paper: PMC4051688
Gene lists read by software from the paper's tables and supplementary files (Rummagene). Names were converted to human gene symbols, whatever the organism studied; row order is not kept.

Column: pone.0099080.s006.xlsx-Sheet1-Unnamed_6
Caption: that depended on the fraction in which the protein was separated (Tables S4 and **S6**)  Proteomic results of identified proteins in different fractions and bands compared with expression of their respective genes in the transcriptome. Column A shows fraction in which protein was identified, Column B shows band in gel in which protein was identified. Note that some proteins were identified in more than one fraction or band. Column C is ENSEMBL protein ID, where known. Column D is protein name. Column E and F show whether protein band density was increased ≥0.5 compared to age-matched controls 24 h following spinal cord injury at P7 or P28. Column G shows corresponding gene symbol or name. Column H shows ENSEMBL gene ID. Column I and J show gene expression level 24 h following injury at P7 or P28. Note the relative lack of correlation between identified changes in the transcriptome and the proteome. Updated 13 May 2014(XLSX)  Click here for additional data file
Genes (51): NPM1 PGK1 HSPA8 CALB2 PRDX1 GFAP UQCRC2 CIRBP PDHA1 ACAT2 UBA52 TPPP3 MARCKS DOCK5 PARK7 TUBB ATP5F1B ANXA2 YWHAZ TAGLN2 TPM3 DYNLL2 YWHAG PRDX2 PEBP1 GAPDH GSTM3 VCP YWHAQ SFN REM1 LGALS1 TPM1 ALB TPI1 BLVRB PSMB1 PRDX6 EEF2 RPS27A MBP YWHAE SCN2A MC1R DYNLL1 PPP2R2B LASP1 ALDOC NCALD PGD DSTN

Column: pone.0099080.s001.xlsx-cord_age8_treatmentsci_de_annot-Unnamed_0
Caption: were considered unchanged. Genes that showed changes according to the above criteria are shown **Table S1**  Data used for analysis of gene expression changes 24 h following spinal cord transection at P7. Gene symbols, description and ENSEMBL ID shown. Log2FC = Log2 fold change. These values were derived by comparing expression at P7+24 h with P8 control. See Methods for details of statistical analysis used. Updated 13 May 2013.(XLSX)  Click here for additional data file
Genes (30): MARCO CSF2RB SPP1 CTSS CA1 MPEG1 IL1R1 SPHK1 ALOX5AP IL1B STXBP2 PLA1A SPI1 IFI6 CSF1R IGFBPL1 TNFRSF1A TIMP1 FCER1G ISG20 PFDN2 C1QC C1QB SIGLEC1 TREM2 ISG15 CEBPD ITGB2 VSIG4 C1QA
